Paper: PMC12016271
Gene lists read by software from the paper's tables and supplementary files (Rummagene). Names were converted to human gene symbols, whatever the organism studied; row order is not kept.

Column: IRNF_A_2482888_SM7581.docx-2-Gene_name
Genes (32): ALB, PPARG, UCP1, APOE, C3, AGT, INS, TGFB1, CRP, CFB, ENPP1, LMX1B, PON1, GHRL, CCL2, CD46, IL1B, ICAM1, BDNF, IL17A, TNF, LEPR, IL4, IL6, ADIPOQ, TLR4, APOL1, IL10, LEP, CXCL8, IL13, ACE

Column: IRNF_A_2482888_SM7581.docx-2-Gene_name_1
Genes (32): IGF1, FOXC2, ANGPTL2, IGFBP3, MLXIPL, LDLR, VEGFA, SERPINE1, PODXL, CEBPA, FABP3, SREBF1, LIPE, GATA3, NOS3, PLIN1, LMNA, PTPN22, CD40, TCF7L2, COL4A1, NPC1, APOB, CCL3, TNFRSF1A, AGRN, NOS1AP, ASAH1, INSR, ARHGAP24, KCNJ11, VCAM1

Column: IRNF_A_2482888_SM7581.docx-2-Gene_name_2
Genes (32): BMP6, SIRT1, CIDEC, RELA, CLU, NFKB1, AKT2, EDNRA, GC, LCAT, TUG1, RORC, CCR5, IGF2, NPPA, EDN1, IL33, IFNG, KLF4, PTGS2, REN, FAS, TIMP1, GGT1, PLA2G1B, LIPA, IL5, AGTR1, DNM3, THSD7A, TSLP, CD36

Column: IRNF_A_2482888_SM7581.docx-2-Gene_name_3
Genes (31): ADAMTSL1, ZFP36, TTR, RXRB, TLR2, RBP4, SPP1, PCBD1, CXCL10, GCK, FABP4, CCL11, HNF1A, IL1RN, KCNQ1, TNFRSF1B, IL5RA, AKT1, IL1A, STAT3, TFEB, IL18, NLRP3, SELL, TF, SERPINA1, PIK3R1, DPP4, SLC2A4, PKHD1, ICOS

Column: IRNF_A_2482888_SM7581.docx-2-Gene_name_4
Genes (32): IL32, NR3C1, ARPC2, LCN2, POSTN, RAC1, MAGI2, HNF4A, IL17F, CCR3, CMIP, ABCC9, AGER, SRD5A1, CSF3, IL1R1, CP, FUT2, ELANE, AR, CBS, KLRK1, MYH6, APPL1, IL4R, FOXL1, CEP290, TNNT2, LEMD2, KDM6A, VASP, TNFAIP3

Column: IRNF_A_2482888_SM7581.docx-2-Gene_name_5
Genes (30): SEMA3A, KNG1, HMOX1, B2M, TTC8, NPPC, CCND1, CX3CR1, ZDHHC24, IAPP, CC2D2A, SOD1, SDK1, NOX5, ACE2, EXT1, FLT1, CCL4, NRF1, GPRC5B, LRG1, BBS1, TSC2, TFAM, BRCA2, SLC4A1, CFD, CCL5, MIF, SELP

Column: IRNF_A_2482888_SM7581.docx-3-Gene_name
Genes (39): PSME3, FOXD4L3, EEF1A2, RBP3, RDH16, CD37, RAMP1, TET3, PRF1, ANO7, KRTAP10-6, CEP72, MCM9, SEMA3A, TP53, HAVCR2, C1QL1, CCR7, CD22, SUV39H2, KHSRP, TP73, ERCC6L, CACNA1F, P4HA3, TRIM6, ZNF721, RNASEK, PDE6B, PDK1, DYRK1B, MPP3, PMS2, PNMA1, RGS1, CCDC74B, SCRT2, OVCH2, SNX33

Column: IRNF_A_2482888_SM7581.docx-3-Gene_name_1
Genes (40): GJA10, CNIH2, KIF26A, RHOH, WDFY1, SNCG, SCGB3A2, KLRB1, KYNU, LY6K, ATP6V1E2, TMEM86B, SCUBE2, VWA5A, SHANK1, GPR25, INS, SLC5A1, ASTN2, IGDCC3, OCM, FGF8, DPYSL3, SSTR1, RING1, LRRC2, NANOS3, DENND3, TNNI3K, SRGAP2C, MCAM, PVALB, CD79B, C10orf67, SHANK2, UBD, KRT35, CRYGC, DDX19A, CTCFL

Column: IRNF_A_2482888_SM7581.docx-4-Gene_name
Genes (38): PIK3CD, S100A2, ASCC1, SOX13, IL4R, DHCR7, ULK3, PHYHIP, ITSN1, MYH6, SLC26A6, RTN4R, TRIM60, AGTPBP1, TMEM232, TPSB2, FOXO4, SH2D6, CNTNAP2, EPHB6, REEP2, BIRC5, HSPBAP1, SHANK3, RGMB, SP6, SERPINA3, CACNA1D, CYP4F12, ADAM17, GBP6, CYP17A1, FCRL5, ZDHHC23, TXNDC9, SERTM2, PKD1L2, TNFRSF13C

Column: IRNF_A_2482888_SM7581.docx-4-Gene_name_1
Genes (40): APOBEC3H, ZNF423, TMOD2, GPR101, HAT1, COL27A1, CPNE5, WNT8B, SH3BP1, SLC25A2, MAB21L2, VAT1, FMNL2, CAPRIN1, KRT17, TCL1B, HHIPL1, C14orf180, CCDC80, SPAG11A, CD3E, LHX3, RNASE2, TBR1, MYO18B, SLC1A6, SYCP3, PLXDC1, PBX4, DLGAP1, OGFOD1, CCR6, GFAP, RDH12, SLC6A1, DMD, ZFR, GPR161, TM4SF5, PLXNA4

Column: IRNF_A_2482888_SM7581.docx-5-Gene_name
Genes (40): SENP1, CPA5, DMPK, ZFP92, PABPC4L, ZNF791, AHNAK, WFDC13, ARR3, FRMD3, NLRP2, MS4A1, CTXN1, GSX1, SERPINB9, TNF, SLC25A25, GPC6, EIF4E2, PCDH9, KLHDC7A, TWIST1, NAV2, NUDT15, NPM1, KRTAP8-1, TTLL6, GXYLT2, GFI1B, SPOP, PYCR1, GHRH, DLK1, RIMS1, ROS1, UIMC1, DIO3, KCNC4, MAPK10, PKLR

Column: IRNF_A_2482888_SM7581.docx-5-Gene_name_1
Genes (40): STMN3, ZFYVE28, MASP1, ZNF366, ENOX1, GAST, ID1, FAT2, NPB, CSK, ACOXL, HIF3A, TTR, C1D, SLC24A2, PRLR, NLRP3, PCDHA10, TMEM89, SLCO5A1, HAS1, MYOD1, SYT3, SELP, SCN8A, WFDC8, BMP10, SORCS2, PRAMEF15, PCGF2, NOTCH1, GML, CXCR5, BNIP2, ZG16, SEZ6L, EHMT1, NKX2-5, COQ3, ZNF395

Column: IRNF_A_2482888_SM7581.docx-6-Gene_name
Genes (40): SCN11A, OAS1, FGF10, PCDHB5, HSPA12A, LAX1, PRDM13, SNCA, PIBF1, TUBB3, DPPA4, BLCAP, MYH7B, BAMBI, HMGA2, TGIF2LY, ANP32A, SLC16A6, MRGPRX4, ATG9B, SLC22A15, KRTAP5-2, ECEL1, SLC26A9, RLBP1, IL13RA2, SPIRE2, NHLH1, CCR3, GIMAP7, CDH9, VAX2, ARHGAP26, SOST, RAP1A, SSRP1, HLA-DRB5, ZFP36, BANK1, KLHL1

Column: IRNF_A_2482888_SM7581.docx-6-Gene_name_1
Genes (39): NEUROD2, TMEM225, ACSF2, SLCO1C1, VSX1, ZFP57, MPP2, RLN3, GSX2, LEP, CD4, PPP1R3B, GPNMB, DZIP1, KCNJ4, RAVER1, BMP1, HNF1A, MC3R, STON1, DPF1, BARX2, NFIX, CASP14, PALB2, HCRT, TRIM71, BHLHA9, SPATA18, FMNL1, MAPKAP1, POLQ, FOXP4, MAGEL2, DCAF12L2, HES5, MTNR1A, CLIC6, DLX5

Column: IRNF_A_2482888_SM7581.docx-7-Gene_name
Genes (42): RYR2, TMPRSS9, ACSS3, LOX, SALL4, RPL10L, CA3, SLC22A7, OTX1, FETUB, S100A9, BHLHE41, TXNDC2, KLHL31, CIMIP7, HRH2, CHRM1, CYP3A7, C3orf80, ADPRHL1, ARG1, CTXN3, S100A8, FAM13C, DSCAML1, LPL, OTC, C17orf78, LDHC, NOX1, CACNA1B, MAS1, ZC3H12B, TRDN, INO80E, MSANTD5, UNC5D, KEL, MASP2, IQSEC1, CPE, TNFRSF19

Column: IRNF_A_2482888_SM7581.docx-7-Gene_name_1
Genes (42): KIF5A, ANKRD45, FNDC5, CACNG8, SLITRK6, COL16A1, LINGO4, CRYAA, SIX3, PLCL1, ITGB6, DMKN, TMC7, F7, CREB3L3, ACSM3, GNG13, FGF12, FAM236B, DEFB129, SGSM1, TSGA10, SAMD8, FBXO33, GDPD4, SLCO1A2, CLGN, PRL, KRTDAP, IGF2BP1, GRPR, GCH1, NYNRIN, BCL9, CCDC78, DNAJC5, CCNG2, ZNF488, KCNMB3, DGKI, DAD1, KLHL11

Column: IRNF_A_2482888_SM7581.docx-8-Gene_name
Genes (42): ATP9B, MIF4GD, SS18, SLC1A2, PHLPP2, MUC16, SHROOM4, C12orf42, DSC3, GPR52, DGKB, QSER1, CCBE1, TTPA, SOX15, TTPAL, DAPL1, TRAM2, ELP4, NEFL, KLHDC8B, IL5RA, ZBTB37, BTBD19, STIL, CBX5, TUBGCP6, IL10, GSTM1, SLC9A8, PROZ, MID2, TNFRSF25, NF1, CLEC12B, TGFBR1, LMBRD2, ACRV1, HIPK1, TPRG1, GCLC, SNTB2

Column: IRNF_A_2482888_SM7581.docx-8-Gene_name_1
Genes (41): TPST2, KCNRG, ZFPM2, RAB5B, SCTR, COMTD1, RNF25, AMMECR1, SARM1, MTHFR, INPP4A, UBE2K, MYBL1, TTLL13, SDR9C7, ACACB, BMPR1B, NGLY1, PTK2, ITGA10, C13orf46, ITGB8, GLP1R, ANXA13, RPS27A, DHX9, SNX10, WNK2, DPEP1, SLC34A3, CCDC15, ERN1, NCK2, ANGPTL4, RNPC3, NRG2, PARP11, SLC7A4, MSMB, CALB1, UTY

Column: IRNF_A_2482888_SM7581.docx-9-Gene_name
Genes (23): FABP4, IGF1, RBP4, ELANE, CRP, REN, CFD, ACE2, CCL5, SELP, TTR, SERPINA1, LCN2, ACE, ARG1, AKT1, MIF, ALB, PPARG, NR3C1, DPP4, GC, NOS3

Column: IRNF_A_2482888_SM7581.docx-9-Gene_name_1
Genes (22): DPEP1, RNASE2, RTN4R, S100A9, PKLR, OTC, CFB, PTK2, AKT2, INSR, MAPK10, AR, FABP3, GCK, CBS, TGFBR1, RXRB, F7, CSK, TTPA, TPSB2, ADAM17
